Paper: PMC9581534 (part 1 of 2)
Gene lists read by software from the paper's tables and supplementary files (Rummagene). Names were converted to human gene symbols, whatever the organism studied; row order is not kept.

Column: elife-82669-supp3.xlsx-Down_1_5_fold_Annotation-Input_ID; elife-82669-supp3.xlsx-Down_1_5_fold_Annotation-Gene_Symbol
Caption: including CDC34, UBE2R2, SLC7A11, and ADIRF (Figure 2—figure supplement 1C, Supplementary file 2, and **Supplementary file 3**)  RNAseq data: down- and up-regulated pathways with 1.5 fold change
Genes (45): CDC34 DUSP4 ADGRG1 UBE2R2 ADIRF TBXAS1 IFITM10 ZBTB41 SLC44A1 SGCB KLF12 IGFBP3 EPHX1 KCTD12 PRDM8 SOX9 IER5L CD81 TCN1 KLF2 SCN5A SCG2 PTPRS PEG10 PHLDA2 IRF2BPL CCNA1 LAMA3 ATP1A1 LRRK2 ETV1 SPRY1 TGFA G6PD MYADM FOXQ1 FTH1 PLXNB3 IGFBP1 EMP1 PHLDA1 SOX4 ANO1 GPC1 PRNP

Column: elife-82669-supp7.xlsx-Phospho_Clusters-T_Gene
Caption: Genomes (Ogata et al., 1999; Figure 2A–D, Supplementary file 5, Supplementary file 6, and **Supplementary file 7**)  Phosphoproteomics data for heatmap in siCD81 and siCD44
Genes (1078): DYNC2I1 FBXW9 PI4KB ARHGAP42 ZHX1 ETV1 DYNC1LI1 EIF4B TMEM9B MAPRE2 GRIP1 APBB2 PCDH7 PLIN2 DNAJC21 PPP1R9B EPB41 TRA2B KSR1 ELOA SCML2 HMGB1 DNAJC1 JMJD1C FIP1L1 MATR3 CASK RABGAP1L NCOA6 HNRNPC NARS1 RERE ARHGEF18 WFS1 SIKE1 HYCC2 MTA3 ARGLU1 EIF4EBP2 ADGRG1 SRSF9 PLEKHG2 GOLGA4 ELFN2 NUMBL STEAP1 GOLM2 NUP133 SLC38A1 CAMSAP1 CAMKK1 TXLNA JPT1 PARD6B MAST2 PTPN13 DNM1 ZNF292 TRIO SSRP1 TOP2B APC SFN ATAD2 ARHGEF1 LIG1 DAG1 GTF2E1 PODXL VGLL4 U2SURP NOL4L RSRC1 SPRY2 CDC20 YLPM1 RICTOR UCKL1 CHD4 RC3H2 DOCK9 ZNF639 PIP5K1A QSER1 PRR11 FCHO2 RRAGC MAK16 THBS1 ACBD5 FAT1 MAP1B IBTK SRPRA CRIM1 GAK LEO1 TFAM BRAF BCL7A RIMS1 SRGAP1 CLN6 CC2D1A TANC2 ATP13A3 PTPN11 CCDC88C OSBPL5 ARHGEF5 MAP3K1 ZFAND5 HNRNPD PATJ LUZP1 FNDC3B ANKRD33B ARHGAP18 FMNL3 CAVIN1 RBM5 ARHGAP29 OCIAD1 NEK7 RECQL5 LRRFIP1 PEX14 TMEM59 DMAP1 GZF1 FHOD1 PTK2 NBN ADAM17 TDRD7 TLK2 PSMB10 CEP350 XPC TBC1D22B ZEB1 DLG1 CARHSP1 NPM1 KIZ ALKBH5 MYBBP1A WTIP RPS27 ANK2 S100A6 ARHGAP27 MAP7D3 TACSTD2 CCDC85C RAB8A SLX4 PFKP TENM3 SLC29A3 ARPC1A WWC3 URB1 DYNC1LI2 PNN PAXBP1 ZC3H4 TNRC18 TONSL REEP2 GNAI3 ZC3HC1 RALGPS2 NAB1 EIF4EBP1 NKAP KTN1 ZC3H14 RNF169 HMGA1 TSPYL2 MCM2 FOXK2 SP4 VSIR TUBA1B SH3BP4 KIAA1671 NACA UFD1 PACSIN2 ARHGAP5 NOL8 MCRS1 CPSF7 BOD1L1 TBC1D14 EDC4 MEPCE NBEAL2 ATXN2L DST MBP AFAP1 VDAC2 CDK13 PITPNM3 CASKIN2 CPOX ELL2 TTF1 PRPF40A ARAP1 IQSEC1 CDK11A TESK2 PCMTD2 PLXNB2 IRS1 REEP3 BAG6 INF2 ZNF804B MAP2K1 STX4 RNF19A PPFIBP2 MAP7D1 PHLDB1 IMMT NDRG1 LARP7 NEDD4L PANK4 PAPOLG LAT2 NHSL3 PKMYT1 LMO7 ARHGEF26 ANKRD11 SNRNP70 EHBP1L1 NYAP2 ADGRG6 GORASP2 CCDC120 UNG SARNP LSM12 EIF4G1 PAG1 MCOLN1 PDLIM2 ARFGAP1 KRT18 PTPN14 MMP14 MICAL2 WDR43 SNX4 KCTD3 NCOA5 ITGB1 SQSTM1 BAD ATXN1 CTR9 GTF2F1 ZNF638 RFC1 UHRF1 NCOA4 MBOAT1 EIF4H HSF1 FRMD4A SAFB SNX12 THUMPD1 KIAA1958 RHPN2 PKN1 FAM53C HAUS6 ZMYND8 NAV2 RBL1 LAS1L JAG1 HECW2 ZFYVE16 SOWAHC LSR ZNF608 CDCA3 STK4 TBC1D10B ARFGEF3 ASH2L PRDX1 TMPO CDKN1B ABLIM1 OSBPL3 TNIK NCAPH2 ASPH TRIM28 MKNK1 EIF3A RBBP6 BET1L EPB41L1 LPIN1 HSPH1 PRDM11 C2CD2L GRAMD2B SPTBN1 MUS81 SEC62 E2F8 NAA30 TSC1 CNOT12 ATP10A TNS3 ZCCHC8 EXPH5 HID1 ANKS6 APLP2 GPRIN1 RRP1B NUFIP2 ECT2 ARHGAP11A KIF1C ARHGEF28 CLIC3 NCAPG SLTM PKD2 ABCF1 CEP63 SORBS2 ARHGAP32 ZC3H12C TNFRSF21 SIPA1L3 WASHC2A DEPDC1 PRICKLE1 DIP2B PLEKHA2 PPM1B WDFY3 ANLN MTCL2 CDK16 HIVEP3 SMARCA2 ZNF768 AHNAK2 JCAD NUCKS1 KATNIP HPS5 LEMD2 RSL1D1 NOP2 TEX2 AKT1S1 GTF2I CIC VRK2 FOSL1 LARP4 IRS2 SGTA HNRNPUL2 PWWP2B ZNF316 SSH2 TVP23B PIP4P1 ZNF318 DKC1 GIT2 CCDC86 DENND1A TRIP11 NAV3 CAP2 TFPT EIF3C MEAK7 PLK1 RTKN LENG8 UBR4 TMEM43 ZNF800 FRMD5 HJURP SRRM2 PDLIM5 GPSM1 CCDC9B C11orf24 DSN1 TCOF1 RAB11FIP5 PLEKHG3 FNBP1 ZNF217 TJP2 WWC2 CSNK2A2 WWTR1 MLLT1 ZC3H18 DAAM1 NUCLEOLIN CD2AP RBM17 AKAP12 C6orf132 SIRT6 EIF4ENIF1 SUZ12 ATRX SCYL2 BSCL2 CRACD SACK1D SDCCAG8 CCNK KMT2A SIPA1L1 ADAM9 NUSAP1 MYBL1 JPH1 MAP4K4 SLAIN2 ATP11A RAPH1 WDR74 BABAM1 DCAF1 TCF3 AUP1 SNX17 MSL1 MYOF MTDH FAM120A SVIL AKAP11 BMP2K CCDC14 AHCTF1 RANGAP1 NCOR1 NUFIP1 MARCKSL1 QSOX2 PDE8A LRP10 RTN4 BNIP3L CLIC6 NFRKB ADCY9 DENND2B SH3BP5L ECE1 ACIN1 SAR1A PHF8 SORBS3 NUAK1 PAK6 PTPRK CHST11 C2CD5 SLC12A4 EVI2B WRNIP1 LONP2 STIM2 REPS1 ATAD5 KIF13A LIFR EPS8 SIN3A CAP1 ARID4A SHANK2 TRIOBP NUP93 BAZ2B CBL STAT3 FILIP1L CLOCK PDHA1 PACS2 DCBLD1 ACTB PPP1R13B SNTB2 AKAP9 MAP2K4 LEMD3 SMN1 KMT2C DDHD2 KCNAB2 YBX1 AKR1B1 PTPDC1 BLTP1 PPP1R13L PRKAR2A SLF2 HTT NKTR HSPA14 SMARCA4 DYNC1H1 EPB41L2 CS CDC42EP4 ERBIN UBXN4 SNX9 AFDN PARD3 WDR62 AMFR SPIRE1 ZNF740 SLC7A11 FMNL1 USP20 PARVA PPP1R7 MYO6 TMEM248 CAV2 TRIP12 RBMX2 SYNJ2 KIF2A TMF1 SCAF11 MAP4K2 GNL1 CGN GTF3C4 CLASP1 RETSAT ADGRF5 IRF2BP2 DBNL ARAF ARHGAP17 CTDSPL2 HEATR1 RCOR3 UBE2O IPO7 SRRM1 DOT1L IQGAP3 GEM CWC22 CNOT3 TOR1AIP1 PGRMC2 CDK14 SHISA2 SHROOM1 ATAD3A CDR2 ULK1 ATP6V0A2 KRT7 MFAP1 DCP1A ASAP1 MCM7 TASOR UBA6 MTMR1 PIEZO1 ZCRB1 DHX8 SRSF4 ZFP36L1 GIT1 SACK1H FEN1 CCPG1 IFNGR1 NCOA2 PRRC2B RNPS1 PPP1R18 TTC33 KIRREL1 DDX41 MACO1 GPR153 NRG1 SIPA1L2 STIM1 SRF IQSEC2 HSPA1A SPINT2 PPP1R12A LAPTM4A BUB1B DICER1 STEAP3 USP42 RPL12 HIRIP3 TBC1D8 IWS1 FBXO10 PHF5A ESAM KIF23 CDCA5 SETD2 PPFIBP1 ZC3H13 RBMXL1 RIN3 TOM1 PPP1R16A EFR3A NUP107 STX12 GAPVD1 PSIP1 EIF5B TFDP1 EEF2K AMPD2 SASH1 EEF1D GAB1 LRWD1 MSH6 EDC3 SMARCA5 EEIG1 UBQLN4 PSMD1 NFIA TRIM56 AKAP17A THRAP3 RIN2 NCBP1 SLC12A7 SRSF2 PNISR WDR44 PPP1R3E H1-4 GALNT5 LNPEP MEF2C RBMX CLIC1 PTPN2 LRIG3 REEP4 NCOA7 PAF1 ZFTA KMT2D IL6ST KRT8 FZD6 CIRBP CDC42EP1 SRRT MAPT DSP RPS3 PHF20 PHC2 WDHD1 COL1A1 LUC7L2 MAPK6 TMCC3 ITPRID2 EIF2AK4 PRRC2C ERC1 SLC39A8 MVB12A PPME1 DTNA CLASRP PLEKHA7 CAD EDN1 SLC30A1 PPP1R2 RNF10 MMP1 AKAP10 WASL PLD2 BCLAF3 NSD3 MICAL3 ABCF2 KDM1A DOCK6 NIN PACS1 CTNND1 CTNNB1 TPR AIFM1 REXO4 ANXA2 SAMM50 LIG3 UTP20 LCMT1 PRICKLE3 NCOR2 CCDC186 GOLGB1 TLE3 PML YTHDC1 SLC4A4 MISP TARS1 MPHOSPH8 NELFA ZFHX3 ISG15 CAMSAP2 DDX42 KATNB1 RPS28 ANKRD54 ZRSR2 RCSD1 EIF2S2 ITGA6 SECISBP2L GTF3A SEC22B CLMN MYO9B ZBTB5 GBF1 NCF2 CDK17 TP53BP1 GPATCH8 SPTAN1 EEF2 TNC POLR2M ROBO4 MAGED2 LUC7L PRDM2 RBM6 ITSN1 EPS15 PRPSAP1 COPB2 EPHA2 ARFIP1 TLN1 BRD9 SYNPO SART1 TELO2 VCL RBM15 SON CNKSR3 ZGRF1 PLK2 AP2A1 ERRFI1 SGPP1 NAV1 RAPGEF2 PTDSS1 UNKL RING1 RSF1 ZNF609 IKZF2 AHNAK TUBB SCYL1 DESI1 AKAP13 SDC3 HDGF PBRM1 MPRIP BAIAP2 NDC1 ATL3 RANBP2 YIPF5 TCEAL3 PHC3 CARMIL1 PODXL2 HSP90AB1 INCENP TECPR2 CROCC PCNP FARP1 SELPLG NHLRC2 NHSL1 LARP4B ESYT2 HSPA4 DDX39A CCDC6 FBRSL1 CD44 EXOC5 FBXW5 TMX4 CENPF KIF24 ENO1 CLASP2 ARHGEF2 ASF1B DENND5A CHMP7 BCL7C NHERF2 GLYR1 HNRNPA1 BRI3 SPEN SLC20A1 PHF6 FBXW11 GPAT3 COPRS PHETA1 COPS3 PURB EPN2 SSH1 SNX29 HNRNPLL NOP14 CASP8 MRE11 MYCBP2 PDS5B YEATS2 HECTD1 AP3D1 ARHGAP21 SRP68 KLC4 PITPNC1 LRBA SGMS1 EPN1 LRRC41 GATA6 SLC39A7 HTATSF1 SFSWAP ARHGAP19 DMTN TNIP1 RABGAP1 SYNE2 SHROOM3 MAST4 PCNT ABLIM3 DTD1 TUBA1C GFPT1 MAD2L1 STX6 GRK6 LRPAP1 CTDP1 MARCKS MIDEAS ATF7IP UBTF ADAT1 LMNB1 F2RL1 HIVEP2 TTC39B MKI67 LARP1 ALDOA DOCK7 ATXN2 PLXNA1 RRBP1 PRIM2 EXOSC10 BMI1 BNIP3 RNF26 RBM34 SERPINH1 FAN1 SEMA4D UTP14A USP24 ASAP3 VIM DDA1 CLINT1 TATDN2 UBE4B TBC1D2B NES TGFBR2 PRRC2A RAB11FIP1 BDP1 DROSHA ZNF280D FGD6 KLC2 LMCD1 ICE2 MARK4 DYRK3 BPTF MACIR POM121 EZH2 TIAM1 FAM234A LBR FLNA FRMD6 SP100 FLCN MLX GNS SLC4A7 TAP1 CLDN2 AFAP1L1 BMS1 OSBPL9 ITPR3 PSD3 FLNB SH3D19 TAX1BP1 SPECC1 SLC2A1 GLCCI1 HIVEP1 LIN9 MDC1 DOCK10 HUWE1 PHF2 SCAF1 UBA1 TMEM109 DLC1 CCSAP WNK1 MYO1E MLLT6 PXK FOXP4 VPS26A LMNA TRA2A PTPRE PROSER2 ITGB4 DNAJB2 TGOLN2 MAP3K3 SYDE1 ZER1 H1-2 FAM117B PIKFYVE VCPIP1 NEXN KLF13 MAP1S CHD1 HDLBP GAPDH EHBP1 MAP4 STUB1 AXL HDGFL2 DNTTIP2 WIPF1 MACF1 SOS1 ANAPC2 MAGI1 NOTCH2 EVC TRAM1 SPECC1L NASP PPIB EPS15L1 CUX1 OSBPL8 TMEM237 RACGAP1 AP1AR TRIP10 PDE4A PLPP3 CRTC1 SRSF7 PSME3 IFNAR1 WARS1 TGM2 MMACHC BCLAF1 ADD1 FAM120C ZNF185 BUD13 FRYL ARHGEF11 PCM1 ANKHD1 LMNB2 CRELD2 SIX5 PLEKHA6 SUV39H2 PARD3B ZDHHC8 ZMYM4 MTCL1 SLC26A6 SCAMP1

Column: elife-82669-supp7.xlsx-Phospho_Clusters-T_Mapped_Genes
Caption: Genomes (Ogata et al., 1999; Figure 2A–D, Supplementary file 5, Supplementary file 6, and **Supplementary file 7**)  Phosphoproteomics data for heatmap in siCD81 and siCD44
Genes (31): SETD1B LMNB2 USP31 EIF3CL SAFB2 EIF4G3 RGPD4 TNS1 HADHB SRSF4 ERC2 GFPT2 SLC4A10 NEK6 CACNA1H WASHC2C MAP2K2 AKAP6 PPM1A ATM SCN4A RRAGD CNKSR3 MARF1 FRY S100B VCY RBMXL1 PDHA2 RPS27L CC2D2A

Column: elife-82669-supp7.xlsx-Sheet0-T_Gene; elife-82669-supp7.xlsx-Phos3-T_Gene
Caption: Genomes (Ogata et al., 1999; Figure 2A–D, Supplementary file 5, Supplementary file 6, and **Supplementary file 7**)  Phosphoproteomics data for heatmap in siCD81 and siCD44
Genes (154): STAT3 CCDC120 WTIP GPATCH8 ATXN1 COL1A1 DICER1 BUD13 STX12 WASL EIF4EBP1 TONSL MTCL1 ATP6V0A2 PIP4P1 SACK1H BABAM1 PLEKHA7 PATJ CRTC1 NAB1 HNRNPUL2 SRRM2 C6orf132 CDK13 RAB11FIP5 TUBA1C BMP2K NCOA2 REPS1 BAZ2B PPP1R18 CLOCK EXPH5 HTT TTC33 UBXN4 ACBD5 CAMSAP1 ASAP3 CS EDC3 MDC1 GAB1 MTMR1 PRDM2 UBA1 SNX12 FCHO2 RNF19A JPT1 IQSEC2 NOL4L RAB11FIP1 KIF1C KIRREL1 SHANK2 CBL NFIA AHNAK2 CGN DCAF1 DYNC1LI2 TRA2B SPECC1L PRPSAP1 EPB41L1 ALDOA ZNF608 TUBA1B SAFB MYO9B ZNF316 TBC1D8 MUS81 AKAP17A ARHGAP42 SMARCA2 KRT8 NCBP1 CC2D1A NHLRC2 DTNA SIX5 HUWE1 MTA3 ARHGEF11 HIVEP3 SACK1D JCAD NUFIP2 SIPA1L1 COPB2 BCLAF3 FLNB EIF4EBP2 NUP107 ANKRD54 TBC1D2B LRP10 PSMD1 SQSTM1 EPN2 RBM15 FARP1 SORBS2 PTK2 MAP3K1 ZFP36L1 MEPCE GTF2E1 CENPF MFAP1 SYNPO RC3H2 DDX41 UBTF AIFM1 PPP1R3E NACA ULK1 CEP350 GPR153 TBC1D22B MISP ARHGEF28 PRPF40A ARAF CDCA3 TGM2 SON PHLDB1 TRA2A TMF1 EHBP1 TRIOBP APBB2 MAP1B PARD3 CLIC6 CTDP1 HYCC2 GRAMD2B RRP1B EIF2S2 ELFN2 VGLL4 HEATR1 RNPS1 LRRC41 NOP14 PLEKHA2 FOSL1 SSRP1

Column: elife-82669-supp7.xlsx-Phos1-T_Gene
Caption: Genomes (Ogata et al., 1999; Figure 2A–D, Supplementary file 5, Supplementary file 6, and **Supplementary file 7**)  Phosphoproteomics data for heatmap in siCD81 and siCD44
Genes (307): KIAA1671 TATDN2 LEO1 FAM120A BAG6 HECTD1 NASP CPSF7 CNOT12 FBRSL1 NBEAL2 KDM1A RTKN IRS2 BUB1B TNIK GPSM1 GPRIN1 LMNA PTK2 STK4 WRNIP1 LMNB2 SLF2 ARGLU1 LARP7 AKT1S1 TRA2B NAV1 C2CD2L FBXO10 DTD1 RBMX2 UCKL1 ITGB4 PPP1R7 TRIM56 RSF1 SH3BP5L CARMIL1 ARHGAP11A GRIP1 PDE4A AFAP1 ARFIP1 EIF2AK4 ZER1 EIF3A BUD13 CRACD TFPT CHD4 ANKRD11 EEF2K LMNB1 VCPIP1 GTF2I PACS2 SH3D19 PEX14 ATXN2 PARD3 MEAK7 NIN RFC1 HSPA4 IKZF2 MAP4 ZNF740 RBL1 PHF6 SNX29 AUP1 CD2AP SP4 WWTR1 SACK1D MCRS1 MYCBP2 LPIN1 UNKL NUFIP2 SUZ12 RBM17 TPR KIF2A PRRC2C SP100 ZNF768 ATAD3A SPEN VGLL4 COPRS SRGAP1 MPRIP ZC3H14 PPP1R13B FNBP1 RSL1D1 DDX42 YTHDC1 NARS1 LEMD2 RNF26 PHC2 LRRC41 PACS1 CSNK2A2 TNIP1 NHSL3 TTC39B HDGFL2 SCAF1 BAIAP2 KMT2A USP42 ZFYVE16 ZBTB5 CASP8 ZNF609 SCAF11 TJP2 ARFGEF3 ARAP1 ZNF638 FBXW9 ZNF639 DNAJC1 SRSF4 GNL1 MEF2C DDA1 PSIP1 ZNF318 SSH2 BMS1 DSP MLLT6 ARHGAP5 PLEKHG2 CAMSAP2 AKAP13 TBC1D10B CCDC86 H1-2 THRAP3 PLEKHG3 EZH2 SRF SNRNP70 SRRT SHANK2 CCDC186 NCOA6 CHMP7 PHF20 TOP2B DMAP1 FAM117B NUCLEOLIN GPAT3 LAS1L MAP4K4 UHRF1 PPP1R18 PHF5A SORBS3 CDC42EP4 RPS27 TMPO MSL1 HUWE1 SYNE2 IWS1 BCLAF3 BMP2K RBBP6 EEIG1 FRMD6 NAV2 LRRFIP1 TXLNA TLK2 CAD SLAIN2 AKAP12 FHOD1 NDRG1 MICAL3 NCAPG PROSER2 RBMXL1 FRMD4A ARHGAP17 SYDE1 BLTP1 MAP1S PDLIM5 HSP90AB1 EDC4 HMGA1 XPC DKC1 MKI67 GAK POM121 EIF4EBP1 SCML2 SERPINH1 SIRT6 NSD3 PPP1R13L PWWP2B RRBP1 SPTAN1 ASAP1 FLCN PPFIBP1 TCF3 NEDD4L ZGRF1 AHNAK CWC22 PRICKLE3 RANGAP1 AKAP10 EPS15L1 KIF13A ARHGAP21 PCNP SGTA IBTK SRRM2 SOS1 RANBP2 YBX1 MYO6 AFDN ARHGEF5 FOXP4 ADAT1 ATAD5 PRRC2B CIRBP KIF24 ZRSR2 EIF4B SVIL HTT SRSF2 ZC3H18 REPS1 UBE4B FBXW5 SASH1 ERBIN RTN4 CDK11A IQSEC1 PHETA1 MAP7D1 NUCKS1 DLC1 ARHGEF18 BCLAF1 UTP14A BRD9 TCOF1 ZFHX3 PRRC2A TRIP10 TEX2 ATF7IP HPS5 OSBPL5 RICTOR DBNL PCMTD2 DENND2B RBM5 MCOLN1 ANKHD1 LSM12 MAP7D3 BAD RALGPS2 UFD1 ANK2 CCDC9B ECE1 CROCC LIN9 CEP63 EEF2 HDGF MACIR SPIRE1 SIPA1L3 PPP1R2 TSPYL2 PIEZO1 TTF1 KMT2D NUSAP1 ZNF292 LARP1 DHX8

Column: elife-82669-supp7.xlsx-Phos2-T_Gene
Caption: Genomes (Ogata et al., 1999; Figure 2A–D, Supplementary file 5, Supplementary file 6, and **Supplementary file 7**)  Phosphoproteomics data for heatmap in siCD81 and siCD44
Genes (216): KCNAB2 FMNL1 AP2A1 NES PPP1R13L VIM LMNB1 PDLIM2 AHNAK CDCA5 FEN1 NCF2 KTN1 HIVEP2 PARVA LMO7 PCNP GEM CAMSAP1 SLC20A1 SECISBP2L LAT2 IQGAP3 NELFA WWTR1 PLD2 LCMT1 MAP1S MICAL2 ARHGEF2 ZNF800 CCDC85C TMCC3 STEAP1 MACF1 DTD1 PLEKHA6 NHSL1 NAV3 CTDSPL2 LRRFIP1 DOCK9 ZNF185 PODXL EXOC5 UHRF1 MAD2L1 SRPRA AFAP1L1 TJP2 TMEM43 ERRFI1 NDRG1 MCM2 MKI67 EZH2 GZF1 SART1 CPSF7 CAP1 PRDX1 MICAL3 ZMYND8 CD44 E2F8 ARHGAP11A ARHGEF1 DOCK10 STIM1 FARP1 SVIL BMI1 HIVEP1 FAM120C CAMKK1 AP3D1 PPP1R2 FRMD4A LMNA HECTD1 HMGA1 MLLT1 MKNK1 HSPA1A TFDP1 TDRD7 PURB ESYT2 MYBBP1A TRIP11 PAPOLG TAP1 WRNIP1 PIKFYVE DMTN ENO1 CUX1 PSME3 GTF3A TEX2 KLF13 PRDM11 RBM34 AHNAK2 MAPT MRE11 SEC62 SNX29 ZNF804B MIDEAS MAGED2 MMP1 TOM1 ZFTA NUCLEOLIN FRMD6 FAN1 TPR DYNC1LI1 MYBL1 KIZ PLIN2 ROBO4 KATNIP LNPEP TOP2B RAB8A KMT2D WASHC2A PRRC2A PKMYT1 LMNB2 PPP1R3E ITGB4 PBRM1 MARK4 PTPN2 SPEN PCM1 MACO1 ARHGAP21 ABLIM3 REXO4 RBL1 ANK2 TOR1AIP1 HJURP LPIN1 PRRC2B DST CNOT12 SLAIN2 RCSD1 ARHGAP27 PITPNC1 ARHGAP29 RACGAP1 NAV1 ARPC1A RRBP1 FILIP1L IRS2 NOL8 LIG1 CHD1 SASH1 TRIO LIG3 CARMIL1 LEMD2 NHERF2 PHF2 NUFIP1 FAM117B EPB41 PKN1 LENG8 TRAM1 PHC2 ZNF217 ATRX TRA2A NFRKB EPB41L2 LUC7L2 ANLN GLYR1 USP24 ASF1B ARHGAP19 QSER1 NCAPG SYNE2 NAV2 RIN2 FMNL3 HAUS6 HTATSF1 CCDC88C CCDC6 HNRNPA1 NPM1 WIPF1 PARD3 MBOAT1 WDR44 BNIP3L FLNA ARHGAP18 DKC1 URB1 FIP1L1 CRACD NHSL3 PTDSS1 UBQLN4

Column: elife-82669-supp7.xlsx-Phos4-T_Gene
Caption: Genomes (Ogata et al., 1999; Figure 2A–D, Supplementary file 5, Supplementary file 6, and **Supplementary file 7**)  Phosphoproteomics data for heatmap in siCD81 and siCD44
Genes (60): VRK2 PIKFYVE WDR74 EIF4ENIF1 JMJD1C RPS3 FRMD5 ETV1 CAVIN1 PPP1R9B NEK7 SYNJ2 KIAA1958 NCOA6 YEATS2 CAMSAP1 SCYL2 MICAL2 HSPH1 SRP68 LNPEP MATR3 TGOLN2 PDE8A PLEKHA6 ITPR3 NUCLEOLIN PPM1B CLIC6 SART1 CTNND1 SHISA2 PCM1 ESAM MPRIP ZNF185 H1-4 SEC22B TNC MVB12A CLMN TARS1 PKMYT1 SLC39A7 CDK16 IPO7 DDHD2 ATRX SQSTM1 LIG1 FAM53C OSBPL5 GEM RAPH1 SLC20A1 WWC2 ANXA2 ERRFI1 TOR1AIP1 EIF4H

Column: elife-82669-supp7.xlsx-Phos5-T_Gene
Caption: Genomes (Ogata et al., 1999; Figure 2A–D, Supplementary file 5, Supplementary file 6, and **Supplementary file 7**)  Phosphoproteomics data for heatmap in siCD81 and siCD44
Genes (350): MAGI1 CNOT12 CLASP2 SMN1 HDLBP SGPP1 GOLM2 DENND1A C2CD5 CEP350 GPATCH8 FNDC3B RECQL5 SEMA4D BSCL2 TECPR2 INCENP SQSTM1 VCL SPINT2 SRSF9 CRIM1 KLC4 GIT2 ARID4A AKR1B1 LRPAP1 MAP4K2 SPTBN1 UBR4 EPHA2 RSRC1 SPECC1 TGM2 USP20 CLINT1 CDC20 EVI2B PPIB DEPDC1 TMF1 MTCL1 CAMKK1 DSP SAR1A LARP4 TELO2 AHNAK TRIP12 CWC22 COPS3 PTPRK HSF1 MAST4 SCAF1 PDHA1 MAP7D1 SNX9 MATR3 TLE3 PTPDC1 CDR2 HIRIP3 ERC1 LUC7L TMPO CAV2 DNM1 SLC38A1 HTATSF1 BAG6 DROSHA TCEAL3 TVP23B FRMD5 GIT1 MARCKS PITPNM3 REEP3 MPHOSPH8 KIF23 DENND5A SFSWAP PSD3 TANC2 RCOR3 IRS1 MVB12A CENPF LMCD1 VIM GLCCI1 LONP2 TGOLN2 CHST11 AKAP11 ECT2 NOP2 SARNP VDAC2 TAX1BP1 MMP14 SIPA1L2 LSR IQSEC2 FAM234A ARFGEF3 KRT7 ANKS6 PARD3 NUCKS1 EIF5B OCIAD1 DYNC1H1 ATRX MAPRE2 AHCTF1 FZD6 CASKIN2 SHROOM3 NCOA5 PNN ASPH BNIP3L PCNT RFC1 ADAM17 ATP11A CAP2 HNRNPD PAXBP1 GBF1 PPP1R16A CDK14 DBNL ZC3H12C ZFAND5 ASH2L ARHGAP21 ITGA6 ADAM9 TRIM28 SRRM2 CCDC14 ADGRG1 CTR9 CDK13 SIN3A GNS HNRNPLL LARP4B NCOA7 PRIM2 PLK1 MTCL2 GPSM1 TMEM237 EEF1D SETD2 OSBPL3 PTPRE ELOA CARHSP1 PLPP3 POLR2M SLC4A7 MSH6 PRKAR2A CLN6 QSOX2 CLASP1 WWC3 INF2 SLC12A7 AKAP9 ATL3 TMEM248 THBS1 ITGB1 ATP6V0A2 USP24 DNAJC21 PHF8 GOLGB1 LEMD3 LARP1 CLIC1 EXOSC10 DOCK9 UBE2O AMFR RANBP2 LMO7 RCSD1 RBMX EPS8 GTF2F1 DNTTIP2 TBC1D10B UTP20 SLC7A11 RPS28 FRYL RBM6 NCOA4 SH3BP4 SLTM PDS5B MICAL3 ANLN NCAPH2 FBXW11 EHBP1L1 PLXNA1 HECW2 U2SURP OSBPL8 BDP1 SLC39A8 TRA2A NCOR2 JCAD REEP4 TESK2 SFN PTPN14 PAK6 TNFRSF21 MYOF NHSL3 ELL2 SLC26A6 TNRC18 CTNNB1 ARFGAP1 RNF10 RAB11FIP5 CCPG1 BABAM1 YLPM1 TSC1 GAPVD1 ARHGAP5 HUWE1 CCNK RSF1 EPS15 CDK17 PARD3B BOD1L1 TMEM59 EIF4G1 RBBP6 ITPRID2 THRAP3 BPTF BNIP3 DOCK6 PODXL2 GRK6 DYRK3 ANAPC2 PPP1R13B DLG1 THUMPD1 JPH1 EIF4EBP2 TRIP10 CNOT3 IRF2BP2 NBN GATA6 PAF1 STIM2 KLC2 ADGRF5 NRG1 PPFIBP2 MAP1B PI4KB TLN1 ACIN1 APLP2 UNG PRICKLE1 IFNGR1 PRRC2C NUFIP2 ATP13A3 PACSIN2 ADD1 SHROOM1 SOWAHC EDC4 ZMYM4 WDR43 AP2A1 PROSER2 ZEB1 NDC1 CDKN1B STUB1 NUP93 STX4 F2RL1 AXL REEP2 KCTD3 RAPGEF2 SLX4 PPP1R18 CCSAP LRWD1 SLC39A7 OSBPL9 IL6ST MYO1E EDN1 WDFY3 MDC1 FIP1L1 SPRY2 STX6 ATAD2 DAG1 MCM7 PKD2 NUMBL MARCKSL1 ZC3H13 TNIP1 PNISR GOLGA4 SEC62 AP3D1 RING1 GORASP2 WNK1 LAS1L NAA30 LRRFIP1 LRBA PSIP1 SRRM1 TASOR AP1AR ABCF1 MTDH CLASRP RABGAP1L

Column: elife-82669-supp7.xlsx-Phos5-T_Mapped_Genes
Caption: Genomes (Ogata et al., 1999; Figure 2A–D, Supplementary file 5, Supplementary file 6, and **Supplementary file 7**)  Phosphoproteomics data for heatmap in siCD81 and siCD44
Genes (11): RBMXL1 ERC2 MARF1 PDHA2 CC2D2A FRY SLC4A10 VCY USP31 RGPD4 EIF4G3

Column: elife-82669-supp7.xlsx-Phos6-Unnamed_15
Caption: Genomes (Ogata et al., 1999; Figure 2A–D, Supplementary file 5, Supplementary file 6, and **Supplementary file 7**)  Phosphoproteomics data for heatmap in siCD81 and siCD44
Genes (234): APC PFKP HTT KATNB1 IMMT HNRNPC KRT8 SCAF1 RBBP6 FGD6 KLC2 RERE PPP1R12A SIKE1 NKTR ZCCHC8 TNS3 SNX4 SSH1 HMGB1 PTPN13 ATXN2L IQSEC2 ABCF2 SACK1D SEC62 PHLDB1 ISG15 PLK2 GFPT1 SGMS1 DOCK7 ZDHHC8 ULK1 BCL7A CNKSR3 ZNF280D PHC3 FOXK2 WARS1 LUZP1 C11orf24 IFNAR1 ABLIM1 PXK UBE2O RHPN2 MAST4 TANC2 SMARCA4 SP100 TUBB GNAI3 S100A6 PGRMC2 PLXNB2 MTCL1 IRS1 ATXN1 TGFBR2 RETSAT ZC3H4 SNX17 RAB11FIP5 FLNB ITPRID2 SMARCA5 MAST2 MAPK6 SLC29A3 MARCKS EIF3C PANK4 GRAMD2B CCPG1 TMEM109 NOTCH2 FAT1 PTPN11 PDHA1 KLC4 TENM3 TCEAL3 PPME1 AMPD2 SUV39H2 MSH6 NCOA4 SAMM50 TUBA1B NCOR1 UBA6 ACTB BPTF SNTB2 CRELD2 ARHGEF26 ASAP1 RIMS1 SLC39A8 BRAF PML PSMB10 HSPA14 SRRM2 SRSF7 SRRM1 BET1L CLIC3 DCP1A CCDC14 SLC12A4 GLCCI1 GALNT5 RABGAP1 MYO9B CDC42EP1 TLN1 GAPDH EFR3A EIF5B TP53BP1 TRA2A VCL WFS1 MAP2K4 CIC SHROOM3 ADCY9 EPN1 SDC3 MBP DNAJB2 DOT1L TSC1 ZHX1 CPOX ARHGAP32 MAP2K1 MLX SPTBN1 AXL ADGRG6 ITSN1 ATRX LRIG3 ERC1 NUAK1 SELPLG PPFIBP2 PAG1 RNF169 SCYL1 NEXN ZNF608 TMEM9B WDHD1 LMNA RAB11FIP1 DICER1 EVC JCAD GBF1 SLC2A1 SDCCAG8 MDC1 VPS26A NKAP STEAP3 BCL7C JAG1 NCOA5 VSIR MAGED2 KMT2C PARD6B RPL12 TMX4 DCBLD1 TFAM THBS1 MFAP1 CASK MAP1B TIAM1 SLC30A1 KRT18 TMF1 GTF3C4 NYAP2 MAP3K3 TACSTD2 TGM2 BRI3 YIPF5 DYNC2I1 BCLAF1 RFC1 DDX39A KSR1 PRR11 NUP133 HID1 SCAMP1 CLASP1 KTN1 WDR62 RRAGC ZCRB1 DIP2B LAPTM4A ICE2 ANKRD33B NUCKS1 RIN3 SLC4A4 DAAM1 TBC1D14 LIFR CLDN2 CGN PCDH7 LBR ATP10A ZC3HC1 SORBS2 ALKBH5 MAK16 MMACHC GORASP2 DSN1 DESI1 PIP5K1A PARD3

Column: elife-82669-supp7.xlsx-Phos6-Unnamed_17
Caption: Genomes (Ogata et al., 1999; Figure 2A–D, Supplementary file 5, Supplementary file 6, and **Supplementary file 7**)  Phosphoproteomics data for heatmap in siCD81 and siCD44
Genes (11): SCN4A HADHB GFPT2 EIF3CL SRSF4 TNS1 RRAGD MAP2K2 CNKSR3 ATM S100B

Column: elife-82669-supp7.xlsx-KEA_up-downs-Kinase_enrichment_results_Cluster_Down_in_Both_siCD81_and_siCD44_groups
Caption: Genomes (Ogata et al., 1999; Figure 2A–D, Supplementary file 5, Supplementary file 6, and **Supplementary file 7**)  Phosphoproteomics data for heatmap in siCD81 and siCD44
Genes (35): PRKD1 PRKACB RPS6KB1 PAK2 CDK1 DYRK1B AKT1 MAPK9 CDK17 PRKACA PRKCD MAPKAPK2 MAP2K1 CDK5 CAMK1 RPS6KB2 RPS6KA2 MAPK14 CDK4 DYRK2 PRKCE BRAF NEK9 DAPK3 RPS6KA3 IRAK1 GSK3A HIPK2 WEE1 GSK3B UHMK1 DAPK2 MTOR SGK1 DAPK1

Column: elife-82669-supp6.xlsx-Global1-T_Gene
Caption: Encyclopedia of Genes and Genomes (Ogata et al., 1999; Figure 2A–D, Supplementary file 5, **Supplementary file 6**)  Heatmap for siCD81 and siCD44 global proteomics in clusters
Genes (675): ZMPSTE24 TMPO RAB6D MYO5A MTCL2 TMEM97 DNAJA2 E2F8 MBNL1 COL6A1 THAP1 PCDHGB1 SYNE3 ADGRL1 GNA13 IQGAP3 MID1IP1 SEC63 SFT2D3 MCM6 UAP1L1 GLCE MAN1A1 FEN1 UXS1 CMSS1 ARHGAP5 FAIM POLE HSPA13 CEP131 ANAPC7 ELF2 AKAP11 HOMER2 AK3 PLEKHA6 GTF2F1 NSMCE1 ULBP3 NECTIN1 SPTLC2 CYP20A1 HPF1 MFN1 ITPR3 KLC3 WTAP TMEM120A CHST12 ERO1A LIMD1 AKR1C3 CDC42EP3 KHDC4 TXNRD1 NRGN CHD9 GGT5 CDC26 APIP MED29 DPP7 ZNF134 SHISA2 ADGRG1 S100A16 IMMP2L NDRG4 PIGT DNMT1 LRRC57 CCDC167 SLC7A11 DUSP4 USP4 NUDT3 H3-3A SLC20A1 CAMK4 CXorf38 SMCR8 BICD1 NCAPH PCLAF ARID2 NAA38 SRXN1 RNF185 ATL2 SEC14L2 CHMP2A CERK STX3 SOCS2 LMAN2 HJURP ZSWIM9 CHTF18 SNUPN MIGA1 CENPB SMIM15 BRMS1 RBM8A CASP7 HNRNPF CCDC59 ITSN2 TEX2 RCOR1 ZNF185 ARHGEF40 POGLUT3 ACTR8 MTIF2 MIEF1 TCP1 HPCAL1 HSP90AA1 FAABTP LMNA TUBGCP5 ATRX CHUK ZNF654 RPAIN MICAL2 YY1 DSTN ZSCAN26 ARHGDIA ZBED3 MAN1A2 STEAP2 EEF2K NUCB2 DSCC1 PTP4A2 USP22 WLS SLC39A14 CASC3 RAC1 KNL1 RBM34 MCM7 CALB2 PRRC2B AUP1 CLMN PITPNC1 SCAF4 TMEM62 GNPDA1 CCDC88A CDC6 QSOX2 GOPC GSPT1 METTL9 CAMSAP2 AK5 LTO1 MGLL ATL3 POMK MELTF AFF4 TIAL1 MBOAT1 MTERF4 SBNO1 CLMP RP2 ZNF706 PPP1R3E CENPQ C19orf33 DOCK10 SLIRP DMWD ROBO4 UGT8 FAM24B AKR1C1 PLAT RLIM GK ADD3 GAREM1 ZNF207 CHRAC1 CTR9 IFRD1 SH3BP5L POMT1 AIFM2 TAPT1 GET3 LACC1 BICD2 NINJ1 MIMS1 DIAPH2 LIG3 ZBTB14 FMNL3 CCDC9B PTK2B APCDD1L CYTH2 TALDO1 SNX11 POTEF SUZ12 LRATD2 YJU2 NCAPG QSER1 HNRNPM NGFR TTC4 HIVEP3 BOD1 XRCC5 CHEK1 NCS1 NSRP1 HNRNPA3 TPM3 WDR20 GINS3 SRP68 UHRF1 PLEC ANKRD50 EIF4G2 SRRT EEA1 MECOM MIS18A CERS6 NDUFS6 NOPCHAP1 GSR PSMC1 PTMA ARPC5L RPE CDC73 H3-4 EMC4 PHTF2 FBXO28 MTHFD1L SRP54 KPNA1 SDF4 PYGB BRCC3 PLAU PRPF18 UCKL1 TMX4 SYNM ERCC3 IK CENPX REST COL13A1 NHERF2 LYAR PPP5C SREK1 UNC93B1 THAP3 RNF6 WWOX CAPRIN1 IKBIP CEP78 SCCPDH RAD18 RGS12 NDRG1 SPAST MCM2 EIF5B ORMDL3 RSL24D1 SCYL2 HSPA8 PDIA6 MLKL FRMD5 ZC3H11A SUMO2 CS ERC1 CNTNAP3B RBL1 CENPS ZWINT NOAZFP TSPAN9 HYLS1 IRF2BPL PIN4 CUX1 GJB2 MCL1 DOCK11 SHMT1 BIN3 DLAT GID8 ARHGEF2 ESCO2 RANBP9 PLXNA2 SLCO3A1 CENPH CD2BP2 SDHAF2 HNRNPUL2 ARL15 CHAF1B HMGB1 MCUB SLBP SLC5A3 DDX18 CRACR2A TSC22D1 DNAJC5 CDCA7L MRPL33 KLC1 CLIP1 ATAD5 EMC3 GATD1 FBXO27 PYURF RRM1 OSBPL8 GGNBP2 PSME3 ERP29 RDX SLC25A5 TPD52L2 SMYD2 GPD1L EXOC8 SNRPA1 PGRMC1 IDH3G GMEB1 PBRM1 RAB28 DPY19L3 ESAM SUN2 GNG11 FRMD4A TBXAS1 CD58 STEAP1 APOBEC3F GPATCH4 LIG4 EHD4 PLOD3 DCK AMFR GET4 IDH3A TIPRL VMA12 PHF19 GMDS CLGN ATP13A2 HSP90B1 GDI1 SH3BP5 GTF3C5 SSNA1 MPP1 KIAA0586 ARPC4 KIAA1671 RBM33 NSUN4 SENP5 ZDHHC6 MAP4K4 SMC1A POGZ ATP1A1 NT5E PPM1A ABLIM3 RPS20 HAS2 GLTP ARHGAP12 USP38 PEAK1 ANKRD28 IWS1 ALDH3A2 TRIP4 RTCA PRPF40A GFM1 YARS1 ZDHHC13 AFDN STRN NSD2 BBS1 PDLIM2 FKRP ADAM22 ITGA6 SRRM2 SLC1A5 MRPL52 DPYSL3 PSG3 C2CD5 RAB29 E2F7 STING1 MRPS22 PSMB6 STBD1 GHITM FAM204A ACYP1 ATP2B4 RPL3 CAV1 NME1 PIAS2 CMC1 ZCCHC2 NEK7 GPBP1 RHOJ UAP1 HYAL3 GPRASP2 USP16 FYTTD1 SNX33 SMARCD1 UCHL3 MACF1 MAPK13 PHF3 RIF1 TSEN15 CDH4 YWHAG ESS2 CORO1C LRRFIP2 MAPKAPK3 GRB10 MAT2B ZNF772 DDX6 TRIM13 RPS13 MCM5 GPHN OTUD6B RPL22 CFAP36 COQ10A DSTYK GPI MYO5C OGDH TCHP HECTD1 MCC CLCN4 CAPN2 ZMYND11 ACSL4 H1-4 MTHFSD SLC43A3 SMC3 ITPRID2 SMIM29 WDR43 PBK CTTN AKT1 TULP3 FLII RPRD2 MCM3 CNOT3 PDAP1 EPHX1 CRYBG1 POLA1 GM2A NOL11 ZNF326 NOP10 PCIF1 TMTC3 PHLDA2 RAB22A HASPIN CAMK2N1 PPIH BRAP NR3C2 ABCD4 EXOSC10 AHNAK CLIP2 ODF2 PODXL SPRY4 FAM120C DHFR ARHGAP29 MTHFD2 SLK USP37 CTSH TTC19 ATP1B1 PSMB7 ETNK1 CTSL R3HDM1 LCLAT1 GTF3C2 TMEM38B TOR1B NAA35 BNIP2 EDF1 ALG5 CLTC PCM1 POC1B ANK2 USP13 ARHGDIB ZNF468 ANTKMT DIP2A PUS1 DPY30 GNAQ MKRN2 COX8A TOMM20 LRP8 FOSL1 BZW1 ZNF317 PSMD9 HERC1 HLA-E ASPSCR1 IQGAP1 RPL36A GABPB1 TOP1MT CIZ1 SATB2 UBN1 GARS1 NIBAN1 AHNAK2 LPAR1 NONO TYMS CAMSAP1 WBP4 ARHGAP18 YPEL5 OR9Q2 NDUFV2 CSNK1G3 CSGALNACT2 ATP11C SYNJ2 PFDN5 ARHGAP21 PLD6 FADS1 LIG1 TPD52 GPD2 MMP1 AGO1 DLGAP5 GLO1 REEP4 SH3KBP1 TRA2A DAG1 DLD TOP3A ZNF146 CAST REPIN1 UST DUS3L DOCK9 MRPL45 RNF181 FH RECQL4 GPATCH11 IFI16 NSMAF BAZ1B KTN1 HMGXB3 LIN9 TMEM164 ECI2 SYNJ1 KRI1 ME1 KCNAB2 DUSP3 SAC3D1 RPLP2 PKMYT1 TEX30 TXNDC16 OIP5 RDH14 EIF5 ARHGEF11 HCFC2 ST3GAL6 GBE1 CST1 SNX30 NOL6 RAB5IF PPM1F OXR1 DALRD3 CSPG4 RAB1B C9orf40 BCAP29 XRN2 GLUD1 RGS20 POLR2C SORCS2 CD14 GGCX OXCT1 CORO1B MCM4

Column: elife-82669-supp6.xlsx-Gobal2-T_Gene
Caption: Encyclopedia of Genes and Genomes (Ogata et al., 1999; Figure 2A–D, Supplementary file 5, **Supplementary file 6**)  Heatmap for siCD81 and siCD44 global proteomics in clusters
Genes (439): COX18 SSX1 CIC ATF7 DHCR7 HDHD2 POLQ ATP5ME PFKFB4 PPP1R21 PAGE2B CCM2 STK17A ANKRD13A PPP2R5B TPP1 NT5DC1 PTCD3 CTBS CHD2 CCNA2 DOLPP1 MEN1 SEPTIN8 BRMS1L CCDC71L BABAM2 TRAM2 COL4A1 MRPL9 BCL10 ZNF623 ACP1 PDCD4 PARS2 COA4 DHRS7B TUT1 MBLAC1 GOLPH3L KAT5 PRORP PITHD1 BET1 NGLY1 ARSK RBL2 TIMMDC1 INTS9 PARL CASP9 SMYD5 DCUN1D4 SLC35F6 MRPL38 ABTB1 SEC61A1 KIF12 CETN2 SNF8 RECK TUBB4B VPS8 ZNF462 BTBD1 TCF7L1 GLB1 TLE1 CDK9 TUFM PPOX NACC2 PCSK9 UBE2N AMMECR1L EXOC3 ICA1 TDG MRM1 DUSP5 RGPD3 LEMD3 SLC25A26 ZBTB3 FBXO42 RAB3IP CSK OTUD5 TTC9 SRC MIF4GD SYNGR2 RPL6 UBN2 NUP205 FAM162A AFG3L2 RAB4B ZER1 FUCA2 COL8A2 COL4A2 RCL1 KLHL21 CCDC43 ZC3H7B UPF2 KLHL20 IL18 BCLAF3 ALG3 EID2 STRAP DHX34 OMA1 NHLRC2 XPO5 CUL3 SNRPE AKAP4 EXOC4 PACS1 PKN3 DYNC2H1 MRPS5 ORC2 EFNA5 ARMCX3 LSM12 IGF2BP2 PTPN6 CLPB TBC1D31 SEPTIN6 CHST14 LPCAT3 PPT2 HIBCH FNIP2 RGPD8 WEE1 FLAD1 ZBTB10 VPS50 COTL1 DEF8 GNPTG TARS2 ABRAXAS1 SLC30A7 TSPAN15 MAST2 YME1L1 PPP1R16A PORCN BKGD CDK5RAP3 NELFA HDAC7 NEU1 BHLHE40 TRIM11 CD274 RPP25L KMT2B MTA3 ATG4B SP1 FLYWCH1 NECAP2 SUOX TAF1A DROSHA SEC22A UQCC4 CYTH1 PSEN1 PPIL1 KIAA0753 NUP188 CCAR1 SEC61G RMND1 PRR14L ZFYVE19 DCPH1 GGA2 PAWR GDAP1 ACAD10 PLPP6 DNPH1 PIK3CD PKNOX1 NEU3 MMAA NFKB1 CTSZ KBTBD4 MTARC1 TASP1 ISCU HMCES HIF1AN TTC33 SIDT2 POLR3G NUP98 PRSS1 DYM RHOT2 UBE4B NEBL FARS2 HOOK1 WHR1 TMEM186 CLTCL1 SLC25A46 TNIP2 PTMS CKMT1A DEDD FBH1 IER3IP1 NLRP1 TIMM9 CIAPIN1 GTPBP8 DCAF10 SLC67A1 PRRC2A MRPL53 SIRT1 GPCPD1 FCHSD1 TMEM205 FBXL4 HSPA1L FZR1 HAX1 MVB12A THUMPD1 ATXN7 TRIM35 BRWD1 KBTBD7 HSD17B8 TUBAL3 GEMIN4 INTS5 PPP1CC FEM1B MRPS14 JAZF1 PGM2 OPLAH PLCL2 PRPF38B OTC ZYG11B MLXIP OSTM1 HPS3 ANKRD52 XPO7 SLC31A1 FAM193A CNOT11 TRPC4AP EPC2 HPS5 CDC25A GPATCH8 HACL1 MAPKAP1 PRKAB2 POLR3C KLHDC2 TMEM9B AHR ACSF3 ANK3 SLC25A11 TFB1M ETV6 MAP2K3 UBE2Z TGFB1 UBQLN2 TANGO2 ASB13 ALG8 GAA RABL3 GSPT2 USP54 ATF3 TRNT1 DNAJB9 CPNE2 WARS2 CLOCK LGMN CHD7 TP53BP1 NXNL1 METTL25 R3HDM4 RILPL2 BRWD3 SGPL1 TMUB2 TGIF1 MTARC2 BTBD8 TRIAP1 TTI2 RNF216 OCIAD2 SNRNP35 STK11IP BAG4 MTFR2 FHL3 COA3 ITPKC PCMTD2 CRCP SETD3 IMPDH1 TSPAN4 GTF2E2 WDR48 TMCO6 RMDN3 FBXO3 LRRC58 TMEM102 LBH CUL1 ERI3 SHFL ZFP36L1 ARHGAP24 ZC3H18 THADA NKAPD1 ZNF507 SLC26A6 MAZ RIOK3 DDA1 CPPED1 GPAM SEC11A SYDE1 ECHDC1 RASA3 PPT1 PTPN9 ARHGEF28 LLGL2 PBXIP1 C19orf12 RPUSD3 BCL7A MTCH1 MT-ND1 GALNS POLR1B DPH2 MSMO1 INTS11 LOX COX7B TRIM33 SNX29 PTAR1 METTL17 NDUFS3 MRPS21 CSNK1E KPTN MRPS28 PLA2G15 WDR4 TIGAR EHHADH ACSF2 ADARB1 AKAP13 CSRNP1 RIT1 PPIA BCAS3 EGFR RETREG3 NCBP2AS2 ACOT1 PTPN18 PEF1 MTCH2 DPH1 CACTIN ZNF20 LRRC14 FRMD8 RELA METTL21A MRPS31 LCORL TP53RK IQCB1 INTS12 FTO JUNB FSAF1 ABCB8 OBSL1 EXOSC5 PGM2L1 RIN3 HNRNPCL1 TMEM160 NFATC2 DCAF6 ZCCHC10 POLR3D SCO1 GPN1 TP73 MTMR14 DPAGT1 BCAT2 THNSL1 ABCA3 PGGHG ABL2
